Gene lists read by software from the paper's tables and supplementary files (Rummagene). Names were converted to human gene symbols, whatever the organism studied; row order is not kept.

Genes (39): EEF1AKMT1, HEMK2, N4BP2, N4BP2L1, N4BP2L2, N4BP3, NAA10, NAA11, NAA15, NAA16, NAA20, NAA25, NAA30, NAA35, NAA38, NAA40, NAA50, NAA60, NAAA, NAALAD2, NAALADL1, NAALADL2, NAB1, NAB2, NABP1, NABP2, NACA, NACA2, NACAD, NACC1, NACC2, NADK, NADK2, NADSYN1, NAE1, NAF1, NAGA, NAGK, NAGLU
Column: 41408_2023_863_MOESM2_ESM.pdf-337-N4BP1
Caption: ~2-fold increase in global transcript abundance in diploid cells (Fig. 2a, b, Supplementary Figure **1**)  Supplementary Table 1

Genes (36): CIAO3, ICE2, NAGS, NAIF1, NAIP, NALCN, NAMPT, NANOG, NANOGNB, NANOS1, NANOS2, NANOS3, NANP, NANS, NAP1L1, NAP1L2, NAP1L3, NAP1L4, NAP1L5, NAPA, NAPB, NAPEPLD, NAPG, NAPRT, NAPSA, NARF, NARS1, NARS2, NASP, NAT1, NAT10, NAT14, NAT16, NAT2, NAT8, RAB34
Column: 41408_2023_863_MOESM2_ESM.pdf-338-NAGPA
Caption: ~2-fold increase in global transcript abundance in diploid cells (Fig. 2a, b, Supplementary Figure **1**)  Supplementary Table 1

Genes (33): ASPNAT, NAT9, NAV1, NAV2, NAV3, NBAS, NBEA, NBEAL1, NBEAL2, NBL1, NBN, NBPF1, NBPF10, NBPF11, NBPF14, NBPF15, NBPF3, NBPF4, NBPF6, NBPF9, NBR1, NCALD, NCAM1, NCAM2, NCAN, NCAPD2, NCAPD3, NCAPG, NCAPG2, NCAPH, NCAPH2, NCBP1, NCBP2
Column: 41408_2023_863_MOESM2_ESM.pdf-339-NAT8B
Caption: ~2-fold increase in global transcript abundance in diploid cells (Fig. 2a, b, Supplementary Figure **1**)  Supplementary Table 1

Genes (36): NCDN, NCEH1, NCF1, NCF2, NCF4, NCK1, NCK2, NCKAP1, NCKAP1L, NCKAP5, NCKAP5L, NCKIPSD, NCLN, NCMAP, NCOA1, NCOA2, NCOA3, NCOA4, NCOA5, NCOA6, NCOA7, NCOR1, NCOR2, NCR1, NCR2, NCR3, NCR3LG1, NCS1, NCSTN, NDC80, NDE1, NDEL1, NDFIP1, NDFIP2, NDN, NUCLEOLIN
Column: 41408_2023_863_MOESM2_ESM.pdf-340-NCCRP1
Caption: ~2-fold increase in global transcript abundance in diploid cells (Fig. 2a, b, Supplementary Figure **1**)  Supplementary Table 1

Genes (40): COXFA4, COXFA4L2, NDOR1, NDP, NDRG1, NDRG2, NDRG3, NDRG4, NDST1, NDST2, NDST3, NDST4, NDUFA1, NDUFA10, NDUFA11, NDUFA12, NDUFA13, NDUFA2, NDUFA3, NDUFA5, NDUFA6, NDUFA7, NDUFA8, NDUFA9, NDUFAB1, NDUFAF1, NDUFAF2, NDUFAF3, NDUFAF4, NDUFAF5, NDUFAF6, NDUFAF7, NDUFB1, NDUFB10, NDUFB11, NDUFB2, NDUFB3, NDUFB4, NDUFB5, NSMCE3
Column: 41408_2023_863_MOESM2_ESM.pdf-341-NDNF
Caption: ~2-fold increase in global transcript abundance in diploid cells (Fig. 2a, b, Supplementary Figure **1**)  Supplementary Table 1

Genes (39): NDUFB7, NDUFB8, NDUFB9, NDUFC1, NDUFC2, NDUFC2-KCTD14, NDUFS1, NDUFS2, NDUFS3, NDUFS4, NDUFS5, NDUFS6, NDUFS7, NDUFS8, NDUFV1, NDUFV2, NDUFV3, NEB, NEBL, NECAB1, NECAB2, NECAB3, NECAP1, NECAP2, NEDD1, NEDD4, NEDD4L, NEDD8, NEDD8-MDP1, NEDD9, NEFH, NEFL, NEFM, NEGR1, NEIL1, NEIL2, NEIL3, NEK1, NEK10
Column: 41408_2023_863_MOESM2_ESM.pdf-342-NDUFB6
Caption: ~2-fold increase in global transcript abundance in diploid cells (Fig. 2a, b, Supplementary Figure **1**)  Supplementary Table 1

Genes (39): NEK2, NEK3, NEK4, NEK5, NEK6, NEK7, NEK8, NEK9, NELFA, NELFB, NELFCD, NELFE, NELL1, NELL2, NEMF, NENF, NEO1, NES, NET1, NETO1, NETO2, NEU1, NEU2, NEU3, NEU4, NEURL1, NEURL1B, NEURL2, NEURL3, NEURL4, NEUROD1, NEUROD2, NEUROD4, NEUROD6, NEUROG1, NEUROG2, NEUROG3, NEXN, NF1
Column: 41408_2023_863_MOESM2_ESM.pdf-343-NEK11
Caption: ~2-fold increase in global transcript abundance in diploid cells (Fig. 2a, b, Supplementary Figure **1**)  Supplementary Table 1

Genes (41): BEX3, NFAT5, NFATC1, NFATC2, NFATC2IP, NFATC3, NFATC4, NFE2, NFE2L1, NFE2L2, NFE2L3, NFIA, NFIB, NFIC, NFIL3, NFIX, NFKB1, NFKB2, NFKBIA, NFKBIB, NFKBID, NFKBIE, NFKBIL1, NFKBIZ, NFRKB, NFS1, NFU1, NFX1, NFXL1, NFYA, NFYB, NFYC, NGB, NGDN, NGEF, NGF, NGFR, NGLY1, NGRN, NHEJ1, NHLH1
Column: 41408_2023_863_MOESM2_ESM.pdf-344-NFASC
Caption: ~2-fold increase in global transcript abundance in diploid cells (Fig. 2a, b, Supplementary Figure **1**)  Supplementary Table 1

Genes (41): NHLRC1, NHLRC2, NHLRC3, NHLRC4, NHP2, NHS, NHSL1, NHSL2, NICN1, NID1, NID2, NIF3L1, NIM1K, NIN, NINJ1, NINJ2, NINL, NIP7, NIPA1, NIPA2, NIPAL1, NIPAL2, NIPAL3, NIPAL4, NIPBL, NIPSNAP1, NIPSNAP3A, NIPSNAP3B, NISCH, NIT1, NIT2, NKAIN1, NKAIN2, NKAIN3, NKAIN4, NKAP, NKAPL, NKD1, NKD2, NKG7, SNU13
Column: 41408_2023_863_MOESM2_ESM.pdf-345-NHLH2
Caption: ~2-fold increase in global transcript abundance in diploid cells (Fig. 2a, b, Supplementary Figure **1**)  Supplementary Table 1

Genes (41): NKIRAS2, NKPD1, NKRF, NKTR, NKX1-2, NKX2-1, NKX2-2, NKX2-3, NKX2-4, NKX2-5, NKX2-6, NKX2-8, NKX3-1, NKX3-2, NKX6-1, NKX6-2, NKX6-3, NLE1, NLGN1, NLGN2, NLGN3, NLGN4X, NLGN4Y, NLK, NLN, NLRC3, NLRC4, NLRC5, NLRP1, NLRP10, NLRP11, NLRP12, NLRP13, NLRP14, NLRP2, NLRP3, NLRP4, NLRP5, NLRP6, NLRP7, NLRP8
Column: 41408_2023_863_MOESM2_ESM.pdf-346-NKIRAS1
Caption: ~2-fold increase in global transcript abundance in diploid cells (Fig. 2a, b, Supplementary Figure **1**)  Supplementary Table 1

Genes (42): NLRX1, NMB, NMBR, NMD3, NME1, NME1-NME2, NME2, NME3, NME4, NME5, NME6, NME7, NME8, NME9, NMI, NMNAT1, NMNAT2, NMNAT3, NMRAL1, NMRK1, NMRK2, NMS, NMT1, NMT2, NMU, NMUR1, NMUR2, NNAT, NNMT, NNT, NOA1, NOB1, NOBOX, NOC2L, NOC3L, NOC4L, NOD1, NOD2, NODAL, NOG, NOL10, NOL11
Column: 41408_2023_863_MOESM2_ESM.pdf-347-NLRP9
Caption: ~2-fold increase in global transcript abundance in diploid cells (Fig. 2a, b, Supplementary Figure **1**)  Supplementary Table 1

Genes (35): NOL6, NOL7, NOL8, NOL9, NOLC1, NOM1, NOMO1, NOMO2, NOMO3, NONO, NOP10, NOP14, NOP16, NOP2, NOP56, NOP58, NOP9, NOS1, NOS1AP, NOS2, NOS3, NOSIP, NOSTRIN, NOTCH1, NOTCH2, NOTCH3, NOTCH4, NOTO, NOTUM, NOVA1, NOVA2, NOX1, NOX3, NOX4, NOX5
Column: 41408_2023_863_MOESM2_ESM.pdf-348-NOL4
Caption: ~2-fold increase in global transcript abundance in diploid cells (Fig. 2a, b, Supplementary Figure **1**)  Supplementary Table 1

Genes (38): NPAP1, NPAS1, NPAS2, NPAS3, NPAS4, NPAT, NPB, NPBWR1, NPBWR2, NPC1, NPC1L1, NPC2, NPDC1, NPEPL1, NPEPPS, NPFF, NPFFR1, NPFFR2, NPHP1, NPHP3, NPHP4, NPHS1, NPHS2, NPIPB3, NPL, NPLOC4, NPM1, NPM2, NPM3, NPNT, NPPA, NPPB, NPPC, NPR1, NPR2, NPR3, NPRL2, NPRL3
Column: 41408_2023_863_MOESM2_ESM.pdf-350-NOXRED1
Caption: ~2-fold increase in global transcript abundance in diploid cells (Fig. 2a, b, Supplementary Figure **1**)  Supplementary Table 1

Genes (39): NPSR1, NPTN, NPTX1, NPTX2, NPTXR, NPVF, NPW, NPY, NPY1R, NPY2R, NPY5R, NQO1, NQO2, NR0B1, NR0B2, NR1D1, NR1D2, NR1H2, NR1H3, NR1H4, NR1I2, NR1I3, NR2C1, NR2C2, NR2C2AP, NR2E1, NR2E3, NR2F1, NR2F2, NR2F6, NR3C1, NR3C2, NR4A1, NR4A2, NR4A3, NR5A1, NR5A2, NR6A1, NRAP
Column: 41408_2023_863_MOESM2_ESM.pdf-351-NPS
Caption: ~2-fold increase in global transcript abundance in diploid cells (Fig. 2a, b, Supplementary Figure **1**)  Supplementary Table 1

Genes (36): NRAS, NRBF2, NRBP1, NRBP2, NRCAM, NRDC, NRDE2, NREP, NRF1, NRG1, NRG2, NRG3, NRG4, NRGN, NRIP1, NRIP2, NRIP3, NRK, NRL, NRM, NRN1, NRN1L, NRP1, NRP2, NRSN1, NRSN2, NRTN, NRXN1, NRXN2, NRXN3, NSA2, NSD1, NSDHL, NSF, NSFL1C, NSG1
Column: 41408_2023_863_MOESM2_ESM.pdf-352-NRARP
Caption: ~2-fold increase in global transcript abundance in diploid cells (Fig. 2a, b, Supplementary Figure **1**)  Supplementary Table 1

Genes (37): NSMCE1, NSMCE2, NSMCE4A, NSMF, NSRP1, NSUN2, NSUN3, NSUN4, NSUN5, NSUN6, NSUN7, NT5C, NT5C1A, NT5C1B, NT5C1B-RDH14, NT5C2, NT5C3A, NT5C3B, NT5DC1, NT5DC2, NT5DC3, NT5E, NT5M, NTAN1, NTF3, NTF4, NTHL1, NTM, NTMT1, NTN1, NTN3, NTN4, NTN5, NTNG1, NTNG2, NTPCR, NTRK1
Column: 41408_2023_863_MOESM2_ESM.pdf-353-NSMAF
Caption: ~2-fold increase in global transcript abundance in diploid cells (Fig. 2a, b, Supplementary Figure **1**)  Supplementary Table 1

Genes (37): NTSR2, NUAK1, NUAK2, NUB1, NUBP1, NUBP2, NUBPL, NUCB1, NUCB2, NUCKS1, NUDC, NUDCD1, NUDCD2, NUDCD3, NUDT1, NUDT10, NUDT11, NUDT12, NUDT13, NUDT14, NUDT15, NUDT16, NUDT16L1, NUDT17, NUDT18, NUDT19, NUDT2, NUDT21, NUDT22, NUDT3, NUDT4, NUDT4B, NUDT5, NUDT6, NUDT7, NUDT8, NUDT9
Column: 41408_2023_863_MOESM2_ESM.pdf-354-NTSR1
Caption: ~2-fold increase in global transcript abundance in diploid cells (Fig. 2a, b, Supplementary Figure **1**)  Supplementary Table 1

Genes (38): NUGGC, NUMA1, NUMB, NUMBL, NUP107, NUP133, NUP153, NUP155, NUP160, NUP188, NUP205, NUP210, NUP210L, NUP214, NUP35, NUP37, NUP42, NUP43, NUP50, NUP54, NUP58, NUP62, NUP62CL, NUP85, NUP88, NUP93, NUP98, NUPR1, NUPR2, NUS1, NUSAP1, NUTF2, NVL, NWD1, NXF1, NXF2, NXF2B, NXF3
Column: 41408_2023_863_MOESM2_ESM.pdf-355-NUFIP2
Caption: ~2-fold increase in global transcript abundance in diploid cells (Fig. 2a, b, Supplementary Figure **1**)  Supplementary Table 1

Genes (40): NXNL2, NXPE1, NXPE2, NXPE3, NXPE4, NXPH1, NXPH2, NXPH3, NXPH4, NXT1, NXT2, NYAP1, NYAP2, NYNRIN, NYX, OAF, OARD1, OAS1, OAS2, OAS3, OASL, OAT, OAZ1, OAZ2, OAZ3, OBP2A, OBP2B, OBSCN, OBSL1, OC90, OCA2, OCEL1, OCIAD1, OCIAD2, OCLN, OCM, OCM2, OCRL, OCSTAMP, STN1
Column: 41408_2023_863_MOESM2_ESM.pdf-356-NXNL1
Caption: ~2-fold increase in global transcript abundance in diploid cells (Fig. 2a, b, Supplementary Figure **1**)  Supplementary Table 1

Genes (41): CIMAP1A, CIMAP1B, CIMAP1C, CIMAP1D, ODC1, ODF1, ODF2, ODF2L, ODF4, OFD1, OGDH, OGDHL, OGFOD1, OGFOD2, OGFOD3, OGFR, OGFRL1, OGG1, OGN, OGT, OIP5, OIT3, OLA1, OLAH, OLFM1, OLFM2, OLFM3, OLFM4, OLFML1, OLFML2A, OLFML2B, OLFML3, OLIG1, OLIG2, OLIG3, OLR1, OMA1, OMD, OMG, OMP, ONECUT1
Column: 41408_2023_863_MOESM2_ESM.pdf-357-ODAM
Caption: ~2-fold increase in global transcript abundance in diploid cells (Fig. 2a, b, Supplementary Figure **1**)  Supplementary Table 1

Genes (40): OOEP, OPA1, OPA3, OPALIN, OPCML, OPHN1, OPLAH, OPN1LW, OPN1MW, OPN1MW2, OPN1SW, OPN3, OPN4, OPN5, OPRD1, OPRK1, OPRL1, OPRM1, OPTC, OPTN, OR10A2, OR10A3, OR10A4, OR10A5, OR10A6, OR10A7, OR10AD1, OR10AG1, OR10C1, OR10G2, OR10G3, OR10G4, OR10G7, OR10G8, OR10G9, OR10H1, OR10H2, OR10H3, OR10H4, OR10H5
Column: 41408_2023_863_MOESM2_ESM.pdf-358-ONECUT3
Caption: ~2-fold increase in global transcript abundance in diploid cells (Fig. 2a, b, Supplementary Figure **1**)  Supplementary Table 1

Genes (40): OR10J5, OR10K1, OR10K2, OR10P1, OR10Q1, OR10R2, OR10S1, OR10T2, OR10V1, OR10W1, OR10X1, OR10Z1, OR11A1, OR11G2, OR11H1, OR11H12, OR11H2, OR11H4, OR11H6, OR11L1, OR12D2, OR12D3, OR13A1, OR13C2, OR13C3, OR13C4, OR13C5, OR13C8, OR13C9, OR13D1, OR13F1, OR13G1, OR13H1, OR13J1, OR14A16, OR14C36, OR14I1, OR14J1, OR1A1, OR1A2
Column: 41408_2023_863_MOESM2_ESM.pdf-359-OR10J1
Caption: ~2-fold increase in global transcript abundance in diploid cells (Fig. 2a, b, Supplementary Figure **1**)  Supplementary Table 1

Genes (39): OR1C1, OR1D2, OR1D4, OR1D5, OR1E1, OR1E2, OR1F1, OR1G1, OR1I1, OR1J1, OR1J2, OR1J4, OR1K1, OR1L1, OR1L3, OR1L4, OR1L6, OR1L8, OR1M1, OR1N1, OR1N2, OR1Q1, OR1S1, OR1S2, OR2A1, OR2A12, OR2A14, OR2A2, OR2A25, OR2A4, OR2A42, OR2A5, OR2A7, OR2AE1, OR2AG1, OR2AG2, OR2AK2, OR2AP1, OR2AT4
Column: 41408_2023_863_MOESM2_ESM.pdf-360-OR1B1
Caption: ~2-fold increase in global transcript abundance in diploid cells (Fig. 2a, b, Supplementary Figure **1**)  Supplementary Table 1

Genes (40): OR2B2, OR2B3, OR2B6, OR2C1, OR2C3, OR2D2, OR2D3, OR2F1, OR2F2, OR2G2, OR2G3, OR2G6, OR2H1, OR2H2, OR2J2, OR2J3, OR2K2, OR2L13, OR2L2, OR2L3, OR2L5, OR2L8, OR2M2, OR2M3, OR2M4, OR2M5, OR2M7, OR2S2, OR2T1, OR2T10, OR2T11, OR2T12, OR2T2, OR2T27, OR2T29, OR2T3, OR2T33, OR2T34, OR2T35, OR2T4
Column: 41408_2023_863_MOESM2_ESM.pdf-361-OR2B11
Caption: ~2-fold increase in global transcript abundance in diploid cells (Fig. 2a, b, Supplementary Figure **1**)  Supplementary Table 1

Genes (39): OR2T6, OR2T8, OR2V1, OR2V2, OR2W1, OR2W3, OR2Y1, OR2Z1, OR3A1, OR3A2, OR3A3, OR4A15, OR4A16, OR4A47, OR4A5, OR4B1, OR4C11, OR4C12, OR4C13, OR4C15, OR4C16, OR4C3, OR4C45, OR4C46, OR4C6, OR4D1, OR4D10, OR4D11, OR4D2, OR4D5, OR4D6, OR4D9, OR4E2, OR4F15, OR4F16, OR4F17, OR4F21, OR4F29, OR4F3
Column: 41408_2023_863_MOESM2_ESM.pdf-362-OR2T5
Caption: ~2-fold increase in global transcript abundance in diploid cells (Fig. 2a, b, Supplementary Figure **1**)  Supplementary Table 1

Genes (41): OR4F5, OR4F6, OR4K1, OR4K13, OR4K14, OR4K15, OR4K17, OR4K2, OR4K5, OR4L1, OR4M1, OR4M2, OR4N2, OR4N4, OR4N5, OR4P4, OR4Q3, OR4S1, OR4S2, OR4X1, OR4X2, OR51A2, OR51A4, OR51A7, OR51B2, OR51B4, OR51B5, OR51B6, OR51D1, OR51E1, OR51E2, OR51F1, OR51F2, OR51G1, OR51G2, OR51I1, OR51I2, OR51L1, OR51M1, OR51Q1, OR51S1
Column: 41408_2023_863_MOESM2_ESM.pdf-363-OR4F4
Caption: ~2-fold increase in global transcript abundance in diploid cells (Fig. 2a, b, Supplementary Figure **1**)  Supplementary Table 1

Genes (41): OR51V1, OR52A1, OR52A5, OR52B2, OR52B4, OR52B6, OR52D1, OR52E2, OR52E4, OR52E6, OR52E8, OR52H1, OR52I1, OR52I2, OR52J3, OR52K1, OR52K2, OR52L1, OR52M1, OR52N1, OR52N2, OR52N4, OR52N5, OR52R1, OR52W1, OR56A1, OR56A3, OR56A4, OR56A5, OR56B1, OR56B4, OR5A1, OR5A2, OR5AC2, OR5AK2, OR5AN1, OR5AP2, OR5AR1, OR5AS1, OR5AU1, OR5B12
Column: 41408_2023_863_MOESM2_ESM.pdf-364-OR51T1
Caption: ~2-fold increase in global transcript abundance in diploid cells (Fig. 2a, b, Supplementary Figure **1**)  Supplementary Table 1

Genes (41): OR5B2, OR5B21, OR5B3, OR5C1, OR5D13, OR5D14, OR5D16, OR5D18, OR5F1, OR5H1, OR5H14, OR5H15, OR5H2, OR5H6, OR5I1, OR5J2, OR5K1, OR5K2, OR5K3, OR5K4, OR5L1, OR5L2, OR5M1, OR5M10, OR5M11, OR5M3, OR5M8, OR5M9, OR5P2, OR5P3, OR5T1, OR5T2, OR5T3, OR5V1, OR5W2, OR6A2, OR6B1, OR6B2, OR6B3, OR6C1, OR8U3
Column: 41408_2023_863_MOESM2_ESM.pdf-365-OR5B17
Caption: ~2-fold increase in global transcript abundance in diploid cells (Fig. 2a, b, Supplementary Figure **1**)  Supplementary Table 1

Genes (34): OR6C3, OR6C4, OR6C6, OR6C65, OR6C68, OR6C70, OR6C74, OR6C75, OR6C76, OR6F1, OR6K2, OR6K3, OR6K6, OR6M1, OR6N1, OR6N2, OR6P1, OR6Q1, OR6S1, OR6T1, OR6V1, OR6X1, OR6Y1, OR7A10, OR7A17, OR7A5, OR7C1, OR7C2, OR7D2, OR7D4, OR7E24, OR7G1, OR7G2, OR7G3
Column: 41408_2023_863_MOESM2_ESM.pdf-366-OR6C2
Caption: ~2-fold increase in global transcript abundance in diploid cells (Fig. 2a, b, Supplementary Figure **1**)  Supplementary Table 1

Genes (41): LTO1, OR8B12, OR8B2, OR8B3, OR8B4, OR8B8, OR8D1, OR8D2, OR8D4, OR8G1, OR8G5, OR8H1, OR8H2, OR8H3, OR8I2, OR8J1, OR8J3, OR8K1, OR8K3, OR8K5, OR8S1, OR8U1, OR8U8, OR9A2, OR9A4, OR9G1, OR9G4, OR9G9, OR9I1, OR9K2, OR9Q1, OR9Q2, ORAI1, ORAI2, ORAI3, ORC1, ORC2, ORC3, ORC4, ORC5, ORC6
Column: 41408_2023_863_MOESM2_ESM.pdf-367-OR8A1
Caption: ~2-fold increase in global transcript abundance in diploid cells (Fig. 2a, b, Supplementary Figure **1**)  Supplementary Table 1

Genes (40): ORM2, ORMDL1, ORMDL2, ORMDL3, OS9, OSBP, OSBP2, OSBPL10, OSBPL11, OSBPL1A, OSBPL2, OSBPL3, OSBPL5, OSBPL6, OSBPL7, OSBPL8, OSBPL9, OSCAR, OSCP1, OSGEP, OSGEPL1, OSGIN1, OSGIN2, OSM, OSMR, OSR1, OSR2, OST4, OSTC, OSTF1, OSTM1, OSTN, OTC, OTOA, OTOF, OTOGL, OTOL1, OTOP1, OTOP2, OTOP3
Column: 41408_2023_863_MOESM2_ESM.pdf-368-ORM1
Caption: ~2-fold increase in global transcript abundance in diploid cells (Fig. 2a, b, Supplementary Figure **1**)  Supplementary Table 1

Genes (39): OTOS, OTP, OTUB1, OTUB2, OTUD1, OTUD3, OTUD4, OTUD5, OTUD6A, OTUD6B, OTUD7A, OTUD7B, OTX1, OTX2, OVCA2, OVCH1, OVCH2, OVGP1, OVOL1, OVOL2, OVOL3, OXA1L, OXCT1, OXCT2, OXER1, OXGR1, OXLD1, OXNAD1, OXR1, OXSM, OXSR1, OXT, OXTR, P2RX1, P2RX2, P2RX3, P2RX4, P2RX5, P2RX6
Column: 41408_2023_863_MOESM2_ESM.pdf-369-OTOR
Caption: ~2-fold increase in global transcript abundance in diploid cells (Fig. 2a, b, Supplementary Figure **1**)  Supplementary Table 1

Genes (37): P2RY11, P2RY12, P2RY13, P2RY14, P2RY2, P2RY4, P2RY6, P2RY8, P4HA1, P4HA2, P4HA3, P4HB, P4HTM, PA2G4, PAAF1, PABPC1, PABPC1L, PABPC1L2A, PABPC1L2B, PABPC3, PABPC4, PABPC4L, PABPC5, PABPN1, PABPN1L, PACRG, PACRGL, PACS1, PACS2, PACSIN1, PACSIN2, PACSIN3, PADI1, PADI2, PADI3, PADI4, PADI6
Column: 41408_2023_863_MOESM2_ESM.pdf-370-P2RY10
Caption: ~2-fold increase in global transcript abundance in diploid cells (Fig. 2a, b, Supplementary Figure **1**)  Supplementary Table 1

Genes (40): PAF1, PAFAH1B1, PAFAH1B2, PAFAH1B3, PAFAH2, PAG1, PAGE1, PAGE2, PAGE2B, PAGE3, PAGE4, PAGE5, PAGR1, PAH, PAICS, PAIP1, PAIP2, PAIP2B, PAK1, PAK1IP1, PAK2, PAK3, PAK4, PAK5, PAK6, PALB2, PALD1, PALLD, PALM, PALM2AKAP2, PALM3, PALMD, PAM, PAM16, PAMR1, PAN2, PAN3, PANK1, PANK2, PANK3
Column: 41408_2023_863_MOESM2_ESM.pdf-371-PAEP
Caption: ~2-fold increase in global transcript abundance in diploid cells (Fig. 2a, b, Supplementary Figure **1**)  Supplementary Table 1

Genes (30): ACP7, PANX1, PANX2, PANX3, PAOX, PAPLN, PAPOLA, PAPOLB, PAPOLG, PAPPA, PAPPA2, PAPSS1, PAPSS2, PAQR3, PAQR4, PAQR5, PAQR6, PAQR7, PAQR8, PAQR9, PARD3, PARD3B, PARD6A, PARD6B, PARD6G, PARG, PRKN, TENT2, TENT4A, TENT4B
Column: 41408_2023_863_MOESM2_ESM.pdf-372-PANK4
Caption: ~2-fold increase in global transcript abundance in diploid cells (Fig. 2a, b, Supplementary Figure **1**)  Supplementary Table 1

Genes (6): PARL, PARM1, PARN, PARP1, PARP10, PARP11
Column: 41408_2023_863_MOESM2_ESM.pdf-373-PARK7
Caption: ~2-fold increase in global transcript abundance in diploid cells (Fig. 2a, b, Supplementary Figure **1**)  Supplementary Table 1

Genes (38): PARP16, PARP2, PARP3, PARP4, PARP6, PARP8, PARP9, PARPBP, PARS2, PARVA, PARVB, PARVG, PASD1, PASK, PATE1, PATE2, PATE3, PATE4, PATL1, PATL2, PATZ1, PAWR, PAX1, PAX2, PAX3, PAX4, PAX5, PAX6, PAX7, PAX8, PAX9, PAXBP1, PAXIP1, PBDC1, PBK, PBLD, PBOV1, PBRM1
Column: 41408_2023_863_MOESM2_ESM.pdf-374-PARP15
Caption: ~2-fold increase in global transcript abundance in diploid cells (Fig. 2a, b, Supplementary Figure **1**)  Supplementary Table 1

Genes (36): PBX2, PBX3, PBX4, PBXIP1, PC, PCBD1, PCBD2, PCBP1, PCBP2, PCBP3, PCBP4, PCCA, PCCB, PCDH1, PCDH10, PCDH11X, PCDH11Y, PCDH12, PCDH15, PCDH17, PCDH18, PCDH19, PCDH20, PCDH7, PCDH8, PCDH9, PCDHA1, PCDHA10, PCDHA11, PCDHA12, PCDHA13, PCDHA2, PCDHA3, PCDHA4, PCDHA5, PCDHA6
Column: 41408_2023_863_MOESM2_ESM.pdf-375-PBX1
Caption: ~2-fold increase in global transcript abundance in diploid cells (Fig. 2a, b, Supplementary Figure **1**)  Supplementary Table 1

Genes (37): PCDHAC1, PCDHAC2, PCDHB1, PCDHB10, PCDHB11, PCDHB12, PCDHB13, PCDHB14, PCDHB15, PCDHB16, PCDHB2, PCDHB3, PCDHB4, PCDHB5, PCDHB6, PCDHB7, PCDHB8, PCDHB9, PCDHGA1, PCDHGA10, PCDHGA11, PCDHGA12, PCDHGA2, PCDHGA3, PCDHGA4, PCDHGA5, PCDHGA6, PCDHGA7, PCDHGA8, PCDHGA9, PCDHGB1, PCDHGB2, PCDHGB3, PCDHGB4, PCDHGB5, PCDHGB6, PCDHGB7
Column: 41408_2023_863_MOESM2_ESM.pdf-376-PCDHA9
Caption: ~2-fold increase in global transcript abundance in diploid cells (Fig. 2a, b, Supplementary Figure **1**)  Supplementary Table 1

Genes (37): CFAP221, PCDHGC3, PCDHGC4, PCDHGC5, PCED1A, PCED1B, PCF11, PCGF1, PCGF2, PCGF3, PCGF5, PCGF6, PCID2, PCIF1, PCK1, PCK2, PCLO, PCM1, PCMT1, PCMTD1, PCMTD2, PCNA, PCNP, PCNT, PCNX1, PCNX2, PCNX3, PCNX4, PCOLCE, PCOLCE2, PCP2, PCP4, PCP4L1, PCSK1, PCSK1N, PCSK2, PCSK4
Column: 41408_2023_863_MOESM2_ESM.pdf-377-PCDHGB8P
Caption: ~2-fold increase in global transcript abundance in diploid cells (Fig. 2a, b, Supplementary Figure **1**)  Supplementary Table 1

Genes (41): GATD1, PCSK6, PCSK7, PCSK9, PCTP, PCYOX1, PCYOX1L, PCYT1A, PCYT1B, PCYT2, PDAP1, PDC, PDCD1, PDCD10, PDCD11, PDCD1LG2, PDCD2, PDCD2L, PDCD4, PDCD5, PDCD6, PDCD6IP, PDCD7, PDCL, PDCL2, PDCL3, PDE10A, PDE11A, PDE12, PDE1A, PDE1B, PDE1C, PDE2A, PDE3A, PDE3B, PDE4A, PDE4B, PDE4C, PDE4D, PDE4DIP, PDE5A
Column: 41408_2023_863_MOESM2_ESM.pdf-378-PCSK5
Caption: ~2-fold increase in global transcript abundance in diploid cells (Fig. 2a, b, Supplementary Figure **1**)  Supplementary Table 1

Genes (41): PDE6B, PDE6C, PDE6D, PDE6G, PDE6H, PDE7A, PDE7B, PDE8A, PDE8B, PDE9A, PDF, PDGFA, PDGFB, PDGFC, PDGFD, PDGFRA, PDGFRB, PDGFRL, PDHA1, PDHA2, PDHB, PDHX, PDIA2, PDIA3, PDIA4, PDIA5, PDIA6, PDIK1L, PDILT, PDK1, PDK2, PDK3, PDK4, PDLIM1, PDLIM2, PDLIM3, PDLIM4, PDLIM5, PDLIM7, PDP1, PDP2
Column: 41408_2023_863_MOESM2_ESM.pdf-379-PDE6A
Caption: ~2-fold increase in global transcript abundance in diploid cells (Fig. 2a, b, Supplementary Figure **1**)  Supplementary Table 1

Genes (39): NHERF4, PDPN, PDPR, PDRG1, PDS5A, PDS5B, PDSS1, PDSS2, PDX1, PDXDC1, PDXK, PDXP, PDYN, PDZD11, PDZD2, PDZD4, PDZD7, PDZD8, PDZD9, PDZK1, PDZK1IP1, PDZRN3, PDZRN4, PEA15, PEAK1, PEAR1, PEBP1, PEBP4, PECAM1, PECR, PEF1, PEG10, PEG3, PELI1, PELI2, PELI3, PELO, PELP1, PEMT
Column: 41408_2023_863_MOESM2_ESM.pdf-380-PDPK1
Caption: ~2-fold increase in global transcript abundance in diploid cells (Fig. 2a, b, Supplementary Figure **1**)  Supplementary Table 1

Genes (41): GATB, PEPD, PER1, PER2, PER3, PERP, PES1, PET100, PET117, PEX1, PEX10, PEX11A, PEX11B, PEX11G, PEX12, PEX13, PEX14, PEX16, PEX19, PEX2, PEX26, PEX3, PEX5, PEX5L, PEX6, PEX7, PF4, PF4V1, PFAS, PFDN1, PFDN2, PFDN4, PFDN5, PFDN6, PFKFB1, PFKFB2, PFKFB3, PFKFB4, PFKL, PFKM, PFKP
Column: 41408_2023_863_MOESM2_ESM.pdf-381-PENK
Caption: ~2-fold increase in global transcript abundance in diploid cells (Fig. 2a, b, Supplementary Figure **1**)  Supplementary Table 1

Genes (35): PFN4, PGA3, PGA4, PGA5, PGAM1, PGAM2, PGAM4, PGAM5, PGAP1, PGAP2, PGAP3, PGBD1, PGBD2, PGBD3, PGBD4, PGBD5, PGC, PGD, PGF, PGGT1B, PGK1, PGK2, PGLS, PGLYRP1, PGLYRP2, PGLYRP3, PGLYRP4, PGM1, PGM2, PGM2L1, PGM3, PGM5, PGP, PGPEP1, PGPEP1L
Column: 41408_2023_863_MOESM2_ESM.pdf-382-PFN3
Caption: ~2-fold increase in global transcript abundance in diploid cells (Fig. 2a, b, Supplementary Figure **1**)  Supplementary Table 1

Genes (40): JADE1, JADE2, JADE3, PGRMC1, PGRMC2, PGS1, PHACTR1, PHACTR2, PHACTR3, PHACTR4, PHAX, PHB1, PHB2, PHC1, PHC2, PHC3, PHEX, PHF1, PHF10, PHF11, PHF12, PHF13, PHF14, PHF19, PHF2, PHF20, PHF20L1, PHF21A, PHF21B, PHF23, PHF3, PHF5A, PHF6, PHF7, PHF8, PHGDH, PHGR1, PHIP, PHKA1, PHKA2
Column: 41408_2023_863_MOESM2_ESM.pdf-383-PGR
Caption: ~2-fold increase in global transcript abundance in diploid cells (Fig. 2a, b, Supplementary Figure **1**)  Supplementary Table 1

Genes (40): CIMAP3, DNAAF6, PIGA, PIGB, PIGC, PIGF, PIGG, PIGH, PIGK, PIGL, PIGM, PIGN, PIGO, PIGP, PIGQ, PIGR, PIGS, PIGT, PIGU, PIGV, PIGW, PIGX, PIGY, PIGZ, PIH1D1, PIH1D2, PIK3AP1, PIK3C2A, PIK3C2B, PIK3C2G, PIK3C3, PIK3CA, PIK3CB, PIK3CD, PIK3CG, PIK3IP1, PIK3R1, PIK3R2, PIK3R3, PIK3R4
Column: 41408_2023_863_MOESM2_ESM.pdf-385-PIF1
Caption: ~2-fold increase in global transcript abundance in diploid cells (Fig. 2a, b, Supplementary Figure **1**)  Supplementary Table 1

Genes (34): GSAP, PIK3R6, PIKFYVE, PILRA, PILRB, PIM1, PIM2, PIM3, PIN1, PIN4, PINK1, PINLYP, PINX1, PIP, PIP4K2A, PIP4K2B, PIP4K2C, PIP5K1A, PIP5K1B, PIP5K1C, PIP5KL1, PIPOX, PIR, PIRT, PISD, PITHD1, PITPNA, PITPNB, PITPNC1, PITPNM1, PITPNM2, PITPNM3, PITRM1, PITX1
Column: 41408_2023_863_MOESM2_ESM.pdf-386-PIK3R5
Caption: ~2-fold increase in global transcript abundance in diploid cells (Fig. 2a, b, Supplementary Figure **1**)  Supplementary Table 1

Genes (40): PITX3, PIWIL1, PIWIL2, PIWIL3, PIWIL4, PJA1, PJA2, PKD1, PKD1L1, PKD1L2, PKD1L3, PKD2, PKD2L1, PKD2L2, PKDCC, PKDREJ, PKHD1, PKHD1L1, PKIA, PKIB, PKIG, PKLR, PKM, PKMYT1, PKN1, PKN2, PKN3, PKNOX1, PKNOX2, PKP1, PKP2, PKP3, PKP4, PLA1A, PLA2G10, PLA2G12A, PLA2G12B, PLA2G15, PLA2G1B, PLAAT3
Column: 41408_2023_863_MOESM2_ESM.pdf-387-PITX2
Caption: ~2-fold increase in global transcript abundance in diploid cells (Fig. 2a, b, Supplementary Figure **1**)  Supplementary Table 1

Genes (41): OOSP2, PLA2G2C, PLA2G2D, PLA2G2E, PLA2G2F, PLA2G3, PLA2G4A, PLA2G4B, PLA2G4C, PLA2G4D, PLA2G4E, PLA2G4F, PLA2G5, PLA2G6, PLA2G7, PLA2R1, PLAA, PLAC1, PLAC8, PLAC8L1, PLAC9, PLAG1, PLAGL1, PLAGL2, PLAT, PLAU, PLAUR, PLB1, PLBD1, PLBD2, PLCB1, PLCB2, PLCB3, PLCB4, PLCD1, PLCD3, PLCD4, PLCE1, PLCG1, PLCG2, PLCH1
Column: 41408_2023_863_MOESM2_ESM.pdf-388-PLA2G2A
Caption: ~2-fold increase in global transcript abundance in diploid cells (Fig. 2a, b, Supplementary Figure **1**)  Supplementary Table 1

Genes (41): PLCL1, PLCL2, PLCXD1, PLCXD2, PLCXD3, PLCZ1, PLD1, PLD2, PLD3, PLD4, PLD5, PLD6, PLEC, PLEK, PLEK2, PLEKHA1, PLEKHA2, PLEKHA3, PLEKHA4, PLEKHA5, PLEKHA6, PLEKHA7, PLEKHA8, PLEKHB1, PLEKHB2, PLEKHD1, PLEKHF1, PLEKHF2, PLEKHG1, PLEKHG2, PLEKHG3, PLEKHG4, PLEKHG4B, PLEKHG5, PLEKHG6, PLEKHG7, PLEKHH1, PLEKHH2, PLEKHH3, PLEKHJ1, PLEKHM1
Column: 41408_2023_863_MOESM2_ESM.pdf-389-PLCH2
Caption: ~2-fold increase in global transcript abundance in diploid cells (Fig. 2a, b, Supplementary Figure **1**)  Supplementary Table 1

Genes (41): KIZ, PLEKHM2, PLEKHM3, PLEKHN1, PLEKHO1, PLEKHO2, PLEKHS1, PLG, PLGLB1, PLGLB2, PLGRKT, PLIN1, PLIN2, PLIN3, PLIN4, PLIN5, PLK1, PLK2, PLK3, PLK4, PLK5, PLLP, PLN, PLOD1, PLOD2, PLOD3, PLP1, PLP2, PLRG1, PLS1, PLS3, PLSCR1, PLSCR2, PLSCR3, PLSCR4, PLSCR5, PLTP, PLVAP, PLXDC1, PLXDC2, PLXNA1
Column: 41408_2023_863_MOESM2_ESM.pdf-390-PLEKHM1P
Caption: ~2-fold increase in global transcript abundance in diploid cells (Fig. 2a, b, Supplementary Figure **1**)  Supplementary Table 1

Genes (34): PLXNA3, PLXNA4, PLXNB1, PLXNB2, PLXNB3, PLXNC1, PLXND1, PM20D1, PM20D2, PMAIP1, PMCH, PMEL, PMEPA1, PMF1, PMF1-BGLAP, PMFBP1, PML, PMM1, PMM2, PMP2, PMP22, PMPCA, PMPCB, PMS1, PMS2, PMVK, PNCK, PNISR, PNKD, PNKP, PNLDC1, PNLIP, PNLIPRP1, PNLIPRP2
Column: 41408_2023_863_MOESM2_ESM.pdf-391-PLXNA2
Caption: ~2-fold increase in global transcript abundance in diploid cells (Fig. 2a, b, Supplementary Figure **1**)  Supplementary Table 1

Genes (40): PNMA1, PNMA2, PNMA3, PNMA5, PNMA6A, PNMA8A, PNMA8B, PNMT, PNN, PNO1, PNOC, PNP, PNPLA1, PNPLA2, PNPLA3, PNPLA4, PNPLA5, PNPLA6, PNPLA7, PNPLA8, PNPO, PNPT1, PNRC1, PNRC2, POC1A, POC1B, POC1B-GALNT4, POC5, PODN, PODNL1, PODXL, PODXL2, POF1B, POFUT1, POFUT2, POGK, POGLUT1, POGZ, POLA1, POLA2
Column: 41408_2023_863_MOESM2_ESM.pdf-392-PNLIPRP3
Caption: ~2-fold increase in global transcript abundance in diploid cells (Fig. 2a, b, Supplementary Figure **1**)  Supplementary Table 1

Genes (41): POLD1, POLD2, POLD3, POLD4, POLDIP2, POLDIP3, POLE, POLE2, POLE3, POLE4, POLG, POLG2, POLH, POLI, POLK, POLL, POLM, POLN, POLQ, POLR1A, POLR1B, POLR1C, POLR1D, POLR1E, POLR2A, POLR2B, POLR2C, POLR2D, POLR2E, POLR2F, POLR2G, POLR2H, POLR2I, POLR2J, POLR2J2, POLR2J3, POLR2K, POLR2L, POLR2M, POLR3A, POLR3B
Column: 41408_2023_863_MOESM2_ESM.pdf-393-POLB
Caption: ~2-fold increase in global transcript abundance in diploid cells (Fig. 2a, b, Supplementary Figure **1**)  Supplementary Table 1

Genes (35): POLR3D, POLR3E, POLR3F, POLR3G, POLR3GL, POLR3H, POLR3K, POLRMT, POM121, POM121C, POM121L12, POM121L2, POMC, POMGNT1, POMP, POMT1, POMT2, POMZP3, PON1, PON2, PON3, POP1, POP4, POP5, POP7, POPDC2, POPDC3, POR, PORCN, POSTN, POT1, POTEA, POTEB, POTEC, POTED
Column: 41408_2023_863_MOESM2_ESM.pdf-394-POLR3C
Caption: ~2-fold increase in global transcript abundance in diploid cells (Fig. 2a, b, Supplementary Figure **1**)  Supplementary Table 1

Genes (35): PLPP1, PLPP2, PLPP3, PLPP4, PLPP5, PLPP6, PLPP7, POTEH, POTEM, POU1F1, POU2AF1, POU2F1, POU2F2, POU2F3, POU3F1, POU3F2, POU3F3, POU3F4, POU4F1, POU4F2, POU4F3, POU5F1, POU5F1B, POU5F2, POU6F1, POU6F2, PP2D1, PPA1, PPA2, PPAN, PPAN-P2RY11, PPARA, PPARD, PPARG, PPARGC1A
Column: 41408_2023_863_MOESM2_ESM.pdf-395-POTEG
Caption: ~2-fold increase in global transcript abundance in diploid cells (Fig. 2a, b, Supplementary Figure **1**)  Supplementary Table 1

Genes (36): PPCDC, PPCS, PPDPF, PPEF1, PPEF2, PPFIA1, PPFIA2, PPFIA3, PPFIA4, PPFIBP1, PPFIBP2, PPHLN1, PPIA, PPIAL4A, PPIAL4C, PPIAL4D, PPIAL4E, PPIAL4F, PPIAL4G, PPIB, PPIC, PPID, PPIE, PPIF, PPIG, PPIH, PPIL1, PPIL2, PPIL3, PPIL4, PPIL6, PPIP5K1, PPIP5K2, PPL, PPM1A, PPM1B
Column: 41408_2023_863_MOESM2_ESM.pdf-396-PPBP
Caption: ~2-fold increase in global transcript abundance in diploid cells (Fig. 2a, b, Supplementary Figure **1**)  Supplementary Table 1

Genes (41): PPM1E, PPM1F, PPM1G, PPM1H, PPM1J, PPM1K, PPM1L, PPM1M, PPM1N, PPME1, PPOX, PPP1CA, PPP1CB, PPP1CC, PPP1R10, PPP1R11, PPP1R12A, PPP1R12B, PPP1R12C, PPP1R13B, PPP1R13L, PPP1R14A, PPP1R14B, PPP1R14C, PPP1R14D, PPP1R15A, PPP1R15B, PPP1R16A, PPP1R16B, PPP1R17, PPP1R18, PPP1R1A, PPP1R1B, PPP1R1C, PPP1R2, PPP1R21, PPP1R26, PPP1R27, PPP1R2B, PPP1R2C, SAXO4
Column: 41408_2023_863_MOESM2_ESM.pdf-397-PPM1D
Caption: ~2-fold increase in global transcript abundance in diploid cells (Fig. 2a, b, Supplementary Figure **1**)  Supplementary Table 1

Paper: PMC10247733 (part 12 of 15)
